Source: Rummagene, which extracts columns of genes from supplementary tables. Genes are given as human symbols even where the study used another organism, and not in the table's order.

Genes (5): NQO1, TXN, HMOX1, CAT, GCLC
Column: Supplementaryfile1.docx-0-Gene_Symbol

Paper: PMC11668698
